Paper: PMC13719880 (part 2 of 2)
Gene lists read by software from the paper's tables and supplementary files (Rummagene). Names were converted to human gene symbols, whatever the organism studied; row order is not kept.

Column: 10142_2026_2079_MOESM2_ESM.xlsx-S8b_KnK_axis_evidence-gene
Genes (17): ABCA13, ASS1, CRP, CUX2, CYP2A7, FGFR2, FKBP5, FNIP2, GLDC, HAL, HAMP, MTHFD2L, SDS, SERTM2, SLC38A4, TNC, ZBTB16

Column: 10142_2026_2079_MOESM2_ESM.xlsx-S9a_MR_blood-exposure; 10142_2026_2079_MOESM2_ESM.xlsx-S9c_MR_Egger_intercept-exposure; 10142_2026_2079_MOESM2_ESM.xlsx-S9d_coloc-gene; 10142_2026_2079_MOESM2_ESM.xlsx-S11_lactylome_evidence-gene
Genes (5): CD2BP2, CEBPZ, RPL14, SIRT1, TKT

Column: 10142_2026_2079_MOESM2_ESM.xlsx-S13_hep_state_markers-Unnamed_1
Genes (1217): A2M, ABCB1, ABCB4, ABHD12, ABLIM1, ABLIM3, ACACA, ACADVL, ACBD4, ACER3, ACMSD, ACOT12, ACSL3, ACSL5, ACSM3, ACSS2, ACSS3, ACTN4, ACTR3C, ADAR, ADD3, ADGRA3, ADGRG7, ADH1A, ADH1B, ADH1C, ADH4, ADI1, ADRA1B, AFF3, AFM, AFMID, AGBL3, AGFG1, AGO2, AGO4, AGT, AGTPBP1, AGTR1, AHCYL1, AHR, AKAP1, AKAP7, AKAP8L, AKR1C1, AKR1C2, AKR1C3, ALAS1, ALB, ALCAM, ALDH1L1, ALDH6A1, ALMS1, ALPK1, AMACR, AMBP, AMD1, AMDHD1, AMFR, AMOTL1, ANG, ANGPT2, ANGPTL1, ANGPTL4, ANGPTL8, ANKFY1, ANKH, ANKMY1, ANKRD11, ANKRD36, ANKRD36B, ANKRD36C, ANKRD44, ANKRD6, ANKS1A, ANKS1B, ANO10, ANPEP, ANXA4, ANXA6, AOX1, AP2A2, APBA1, APBB1IP, APMAP, APOA1, APOA2, APOA5, APOB, APOC1, APOC3, APOE, APOF, APOH, APOL3, APP, APPL1, AQP9, ARGLU1, ARHGAP10, ARHGAP12, ARHGAP21, ARHGAP26, ARHGEF11, ARHGEF12, ARHGEF26, ARHGEF28, ARID1A, ARID5B, ARL15, ARL17A, ARL6IP6, ARRB1, ARSB, ART4, ASAP1, ASCC3, ASGR2, ASPG, ASPH, ASS1, ASTN2, ATAD2, ATAD5, ATF4, ATF5, ATP11C, ATP6V0A1, ATP8B1, ATP9A, ATR, ATXN2L, AUTS2, AZGP1, B2M, B4GALT5, BACH1, BACH2, BAIAP2, BAIAP2L1, BAZ1B, BBOX1, BCAP29, BCL3, BDP1, BIRC3, BKGD, BLNK, BMAL1, BMPR1A, BRCA1, BRD4, BRD9, BRIP1, BST2, C19orf12, C1R, C1orf159, C2, C2orf72, C3, C3orf85, C6orf62, C9, CA5A, CA5B, CABLES1, CACHD1, CACNA1D, CADPS2, CAMK1D, CAMK2N1, CANX, CAP2, CAPN12, CAPN3, CAPRIN1, CARD8, CARMIL1, CASK, CASP8AP2, CAV2, CBFB, CC2D1A, CCAR1, CCDC122, CCDC14, CCDC171, CCDC191, CCDC198, CCDC57, CCDC7, CCDC82, CCL14, CCNL2, CCT4, CD99L2, CDC42BPB, CDH1, CDH23, CDIN1, CDK10, CDK17, CDK5RAP2, CDK5RAP3, CDK6, CEBPA, CENPP, CENPX, CEP128, CEP162, CEP164, CEP290, CEP85L, CERS6, CES1, CFB, CGN, CGNL1, CHD4, CHD7, CHST9, CIRBP, CLIC4, CLOCK, CLTCL1, CLU, CLUH, CMYA5, CNOT6, CNOT9, CNTN3, COL18A1, COL27A1, COL6A2, CP, CPD, CPLANE1, CPM, CPN1, CPSF7, CREB3L3, CRHBP, CRLF3, CRY1, CRYBG3, CS, CSE1L, CTDSPL, CTH, CTNNA3, CTSL, CTXND1, CUX2, CXCL2, CXXC5, CYFIP2, CYLD, CYP1A2, CYP2A7, CYP2B6, CYP2C18, CYP2C19, CYP2E1, CYP3A4, CYP3A43, CYP3A5, CYP3A7, CYP4F3, CYP51A1, CYP7B1, D2HGDH, DAB1, DAG1, DAO, DCDC2, DCXR, DDB2, DDT, DDX21, DDX46, DDX5, DDX60, DEK, DENND4A, DENND5A, DENND6A, DGAT1, DGKB, DHFR, DHRS7B, DHTKD1, DISP1, DLGAP4, DMXL2, DNAAF9, DNAH6, DNAJC9, DNASE1L3, DNM2, DNMT1, DNMT3A, DOCK4, DOCK8, DOCK9, DOK6, DONSON, DPF3, DPP4, DPP9, DPY19L1, DSTN, DTNA, DTNB, DUSP10, DUT, DYNC1H1, DYNC1LI2, DYSF, EBP, ECHS1, EED, EEF1A1, EEF2K, EEPD1, EFCAB11, EFHD1, EFL1, EIF1AX, EIF2AK2, EIF3A, EIF4A2, EIF4G3, ELAVL1, ELF3, ELK4, ELMOD2, ELOVL2, ELOVL5, ELOVL6, ELP1, EMSY, ENAH, ENPP2, EPAS1, EPB41, EPB41L2, EPB41L4A, EPS15, EPS8L2, EPSTI1, ERI2, ESRRA, ESRRG, ETFB, ETNPPL, ETS2, ETV1, ETV6, EXOC6, EXOSC8, EXPH5, EXT1, EYA2, EZH2, F12, F2, F7, F9, FAAH2, FABP1, FAH, FAM107B, FAM111A, FAM135A, FAM149A, FAM177A1, FAM222B, FAM9B, FASN, FAT1, FAT4, FBH1, FBP1, FBXO17, FBXO31, FCHO2, FCHSD2, FDFT1, FDPS, FGB, FGD6, FGFR1OP2, FGFR3, FGL1, FIGN, FKBP5, FLVCR2, FMO3, FNBP1L, FNIP2, FOCAD, FOXO1, FPGT, FREM2, FRMD4A, FRMD4B, FRY, FST, FTCD, FTH1, FTL, FXYD1, FYN, GADD45B, GADD45G, GALK2, GALNT18, GAMT, GAREM1, GATA4, GATAD2A, GBP2, GBP7, GCH1, GDPD4, GFPT1, GFRA1, GGNBP2, GHR, GJB1, GK, GLDC, GLS2, GLT1D1, GLUL, GLYCTK, GMCL1, GMDS, GMPS, GNA14, GNAO1, GNB1, GOLGA8A, GOLGA8B, GOLGB1, GOLPH3, GOT1, GPAM, GPAT3, GPC5, GPC6, GPD2, GPT, GRIN2B, GRM8, GSE1, GSR, GSTCD, GTF2H2, H2AZ2, HACD2, HAL, HAMP, HDAC6, HEATR5A, HECW2, HERC1, HERC5, HEXD, HGFAC, HHAT, HIF1A, HIVEP1, HIVEP2, HKDC1, HLA-A, HLA-B, HLA-C, HLA-E, HLF, HLTF, HMCN1, HMGCR, HMGCS1, HMGN1, HNF1B, HNRNPH1, HOOK2, HP, HPD, HPGD, HPRT1, HPX, HSD17B2, HSD17B7, HSP90B1, HSPA4, HSPD1, ICA1, IDH2, IDO2, IER2, IFI44, IFIT1, IFITM3, IFNAR2, IFT25, IFT80, IGF1, IGFBP2, IGSF23, IKZF2, IL12RB2, IL17RC, IL1RAPL2, IL32, IL4R, IL7, INHBC, INSIG2, INSR, INTS7, IPO7, IQCB1, IQCJ-SCHIP1, IQSEC1, IRF9, ITGA6, ITGA9, ITGAV, ITGB3BP, ITIH1, ITIH3, ITIH4, ITPR2, JAZF1, JUN, KALRN, KCNJ3, KCNMA1, KCNT2, KDM4B, KDM6A, KHK, KIF16B, KIF5B, KIFC3, KLF6, KLHL22, KLHL23, KLHL29, KLHL5, KMO, KPNA3, KRAS, KRT18, KYNU, LAMC1, LAMP2, LANCL2, LARGE1, LBP, LCLAT1, LDB2, LEPR, LIG1, LIMCH1, LIN54, LIPA, LIPG, LPGAT1, LPIN2, LRCH1, LRG1, LRIG1, LRIG3, LRMDA, LRP1, LRP1B, LRP5, LRRC8D, LRRFIP2, LRRTM3, LSS, LTBP1, LUC7L, LUC7L3, LURAP1L, MACROH2A1, MACROH2A2, MAF, MAL2, MAN1C1, MAP1LC3A, MAP3K1, MAP3K13, MAP3K14, MAP3K21, MAP3K3, MAP3K5, MAP4, MAP4K5, MAPK9, MAPKAPK2, MARK4, MARVELD3, MAST4, MAT2A, MAVS, MBD2, MBD4, MCTP2, MCU, MDFIC, MDM2, MDN1, MEAF6, MEGF9, MEIS1, MEIS2, MERTK, METAP2, MFHAS1, MFSD2A, MGAT5, MGME1, MICALL2, MID1, MINDY2, MIPOL1, MIS18BP1, MLIP, MOB3B, MOGAT2, MOGAT3, MPPE1, MPST, MRC1, MROH1, MRTFB, MSH2, MSH5, MSMO1, MST1, MT-ATP6, MT-CO1, MT-CO2, MT-CO3, MT-CYB, MT-ND1, MT-ND2, MT-ND3, MT-ND4, MT-ND5, MT1E, MT1G, MT2A, MTHFD2L, MTSS2, MTUS2, MUC3A, MUS81, MVB12B, MX1, MYH14, MYH9, MYL12B, MYL6, MYO18A, MYO19, MYO1D, MYO1E, MYO5C, MYO6, MYOM1, MYRIP, NAA16, NADK2, NAIP, NAMPT, NAP1L1, NASP, NBPF1, NBPF15, NBPF9, NCKAP5, NDRG2, NDUFAF6, NEBL, NEDD4L, NEK4, NEO1, NFATC2, NFIC, NFKB1, NFKBIA, NFKBIZ, NHERF2, NINL, NIPA1, NIPAL2, NLGN4Y, NMT1, NNMT, NOCT, NOL4, NOS1AP, NPAS2, NPC1L1, NR6A1, NREP, NRG1, NRIP1, NRP1, NSD2, NUCLEOLIN, NUDT4, NUP107, NUP58, NUPR1, OAS1, OAT, OCLN, OLA1, OPTN, ORM1, ORM2, OSBPL11, OSBPL1A, OSGIN1, OTULIN, OXR1, P4HA1, P4HB, PACRG, PACS1, PALMD, PARD3B, PARD6B, PARP14, PARP9, PARVA, PBX1, PC, PCK1, PCSK5, PCYT2, PDCD4, PDE11A, PDE4D, PDE4DIP, PDE6D, PDE7A, PDE7B, PDHA1, PDLIM5, PEAK1, PEBP1, PEMT, PEPD, PGP, PGPEP1, PHACTR2, PHC2, PHIP, PHKA2, PHPT1, PHTF2, PIEZO2, PIK3AP1, PIK3C2G, PIK3CB, PILRB, PIP4K2A, PITPNM2, PKHD1, PKP4, PLA2G4C, PLCB1, PLCG2, PLD1, PLEKHA7, PLEKHG1, PLGLB2, PLIN5, PLPP1, PLPP3, PLSCR1, PLSCR4, PLXNA2, PLXNB1, PNKP, PNPLA7, PNRC1, POLA1, POLD3, POLE2, PON2, POU6F2, PPA1, PPARA, PPARG, PPARGC1A, PPFIBP1, PPM1D, PPM1L, PPP1R1C, PPP1R3B, PPP1R3C, PPP1R3E, PPP1R9A, PPP2CB, PPP4R1, PPTC7, PRELID2, PRIM2, PRIMPOL, PRKAA2, PRKCE, PRKCH, PRKDC, PRMT2, PRMT3, PROC, PRPF3, PRPF38B, PRR14L, PRRC1, PRRC2B, PRRC2C, PSD3, PSIP1, PSMD14, PSTPIP2, PTBP3, PTGR1, PTMA, PTMS, PTPN12, PTPRF, PTPRM, PUS7L, PVR, PXMP2, PYGL, PZP, QTMAN, RAB22A, RAB27A, RAB3IP, RAD18, RAD51B, RALGAPB, RALGPS1, RALYL, RANBP17, RANBP3L, RAP1A, RAP1GDS1, RAPGEF5, RARRES2, RASA2, RASAL2, RASSF7, RASSF8, RB1, RBBP4, RBBP8, RBFA, RBM25, RBM5, RBMS1, RBP4, RBPMS, RCN2, RDH16, RDH5, RELL1, REN, RFC3, RFFL, RFTN1, RFX3, RFX7, RGL1, RGL3, RGPD2, RHBG, RHEB, RHEX, RIC3, RIC8B, RIF1, RIGI, RND3, RNF115, RNF128, RNF152, RNF19A, RNF207, RNF213, RNF43, RPL10, RPL11, RPL13, RPL30, RPL34, RPL37, RPL37A, RPL41, RPL5, RPL6, RPLP0, RPLP1, RPS12, RPS14, RPS24, RPS27, RPS27L, RPS28, RPS29, RPS6KA2, RPS6KA5, RPS7, RPS8, RPS9, RRBP1, RSPH3, RTF1, RTN3, RUNX1, RUSC2, RXRA, S100PBP, SAA1, SAA4, SAFB2, SAMD12, SAMD5, SASH1, SCART1, SCLT1, SCN9A, SDC4, SDS, SEC24A, SELENBP1, SEMA5A, SEMA6A, SEPTIN6, SEPTIN9, SERF2, SERGEF, SERPINA1, SERPINA3, SERPINC1, SERPINE1, SERPINF1, SERPINF2, SERPING1, SF3B1, SFMBT1, SGCE, SGPP1, SH3BP5, SH3GLB1, SH3PXD2A, SH3YL1, SHANK3, SHB, SHTN1, SIPA1L3, SKAP2, SLC12A7, SLC12A8, SLC15A1, SLC16A1, SLC16A13, SLC16A7, SLC17A1, SLC17A3, SLC17A4, SLC17A9, SLC1A1, SLC1A2, SLC22A3, SLC25A15, SLC25A18, SLC25A29, SLC25A33, SLC25A40, SLC25A45, SLC27A5, SLC28A1, SLC2A10, SLC2A13, SLC2A9, SLC30A7, SLC35D4, SLC35E2B, SLC38A10, SLC38A4, SLC40A1, SLC43A3, SLC44A1, SLC44A3, SLC46A3, SLC51A, SLC66A2, SLC6A12, SLC6A13, SLC71A2, SLC7A2, SLCO1B3, SMC1A, SMC3, SMC4, SMIM8, SMURF2, SMYD2, SNRNP70, SNTB1, SNTG1, SNX10, SNX24, SNX29, SNX6, SOCS2, SOD1, SOD2, SORCS2, SOX6, SP110, SPACA7, SPAG16, SPATA6L, SPATS2, SPATS2L, SPECC1L, SPEN, SPG7, SPIN1, SPIRE2, SPOPL, SPRED1, SPRYD4, SPTAN1, SPTBN1, SQLE, SQSTM1, SREBF2, SREK1, SRPK1, SRRM2, SRSF6, SSBP2, SSH2, ST6GAL1, STAP2, STAT1, STAT2, STAT3, STAT4, STEAP3, STIM2, STOX2, STX18, STXBP3, STXBP4, STXBP5, SULF2, SUPT6H, SUZ12, SVIL, SYBU, SYNC, SYNE2, SYNJ2, SYT17, SYTL4, TACC1, TANC1, TANC2, TAPBP, TARBP1, TAT, TBC1D1, TBC1D16, TBC1D22B, TBC1D8B, TBC1D9, TBX3, TCEA3, TCF20, TCF25, TCF7L1, TCIM, TDO2, TENM2, TENT4B, TF, TGDS, TGFBR2, TGFBR3, THSD7A, TIA1, TJP1, TMEM123, TMEM150C, TMEM154, TMEM165, TMEM205, TMEM259, TMEM45A, TMEM45B, TMEM63A, TMPRSS6, TMT1A, TMTC4, TNFAIP2, TNFRSF10B, TNIK, TNIP1, TNRC18, TNS3, TOP6BL, TOPBP1, TOX3, TP53BP2, TP53INP1, TPD52, TPM1, TPRG1, TPT1, TRAF3, TRAPPC13, TRIM14, TRIM37, TRIOBP, TRMT11, TRMT9B, TRPM3, TRPM8, TRPV1, TRPV4, TSGA10, TSHZ2, TTC7B, TTLL5, TTR, TUBE1, TXNRD1, UAP1, UBA6, UBC, UBE2E2, UBE2E3, UBP1, UGCG, UGDH, UGT1A1, UGT2A3, UGT2B10, UGT2B15, UGT3A1, ULK1, UQCRQ, UROC1, USH2A, USP37, USP9Y, VAMP2, VAPB, VAV2, VEGFA, VNN1, VOPP1, VPS41, VTN, WASHC5, WDPCP, WDR41, WWC1, WWTR1, XAF1, XDH, XPO7, XPR1, YAP1, YEATS2, YWHAZ, ZBTB16, ZBTB38, ZC3H13, ZC3H8, ZC3HAV1, ZCCHC9, ZDHHC20, ZFAND5, ZKSCAN1, ZMAT3, ZMYM5, ZNF438, ZNF493, ZNF544, ZNF585B, ZNF618, ZNF626, ZNF704, ZNF708, ZNF710, ZNF718, ZNRF1, ZNRF3, ZRANB3, ZSWIM8
